Paper: PMC12054191
Gene lists read by software from the paper's tables and supplementary files (Rummagene). Names were converted to human gene symbols, whatever the organism studied; row order is not kept.

Column: 12014_2025_9537_MOESM7_ESM.xlsx-Sheet_1-hgnc_symbol
Genes (677): A1BG ABI3BP ACE ACTG2 ACTR3 ACY1 ADA2 ADAMTS13 ADAMTSL2 ADAMTSL4 ADGRF5 ADGRG6 ADGRL4 ADH1B ADH4 ADIPOQ AFM AGA AGRN AGT AHSG ALCAM ALDH1A1 ALDOB AMBP AMY2A ANG ANGPT1 ANGPTL3 ANPEP ANTXR1 ANXA1 ANXA7 AOC3 APCS APMAP APOA2 APOA4 APOA5 APOB APOC1 APOC2 APOC3 APOC4 APOD APOE APOF APOH APOL1 APOL2 APOM APP ARG1 ARHGDIB ARPC2 ART3 ART4 ASGR2 ATRN AXL AZGP1 AZU1 B2M B3GNT2 B4GALT1 BCAM BCHE BIN2 BLMH BMP1 BNC2 BST1 BTD C1QA C1QC C1QTNF3 C1RL C1S C1orf56 C2 C3 C4A C4B C4BPA C4BPB C5 C6 C7 C8A C8B C8G C9 CA3 CA4 CA6 CACNA2D1 CALR CALU CAMP CANT1 CANX CAP1 CASP14 CBLN4 CC2D2B CCDC88A CCL14 CCL5 CCN2 CD109 CD14 CD163 CD248 CD44 CD47 CD55 CD59 CD5L CD84 CD9 CD93 CD99 CDH1 CDH13 CDH2 CDH23 CDH5 CDH6 CDHR5 CEMIP CES1 CES2 CETP CFB CFD CFH CFHR1 CFHR2 CFHR3 CFHR4 CFHR5 CFI CFP CHAD CHGA CHI3L1 CHIT1 CHL1 CHRDL2 CILP2 CKM CLEC3B CLIC1 CLSTN1 CLU CNDP1 CNTFR CNTN1 CNTN3 CNTN4 COL12A1 COL15A1 COL18A1 COL1A1 COL1A2 COL5A1 COL6A1 COL6A2 COL6A3 COL6A6 COLEC10 COLEC11 COMP CORO1A CORO1C COTL1 CP CPA1 CPB1 CPB2 CPD CPM CPN1 CPN2 CPQ CR2 CRELD1 CRISP3 CRP CRTAC1 CSF1R CSPG4 CST3 CST6 CTBS CTSA CTSB CTSC CTSD CTSF CTSS CTSZ CYCS DAG1 DBH DCD DDR1 DDT DEFA1B DKK3 DPEP2 DPP4 DSC1 DSC2 DSC3 DSG1 DSG2 DSP ECM1 ECM2 EEF1G EFEMP1 EFNA1 EGFR EHD4 ENDOD1 ENG ENO1 ENPEP ENPP2 EPHA1 ERAP1 ERAP2 ERP44 EXT1 EXT2 EZR F10 F11 F11R F12 F13B F2 F5 F7 F8 F9 FABP1 FABP4 FABP5 FAH FAM20C FAM3C FAP FAT3 FBLN1 FBLN2 FBN1 FCGBP FCGR3A FCN1 FCN2 FCN3 FCRL5 FETUB FGFR1 FGFR4 FLNC FLT4 FN1 FOLR2 FSTL1 FTL FUCA1 FUCA2 GALNT2 GALNT3 GANAB GBA1 GC GGCT GGH GKN1 GLG1 GLIPR2 GLOD4 GM2A GNB4 GNPTG GOLM1 GOT1 GP1BA GP1BB GP5 GP6 GPD1 GPI GPLD1 GPNMB GPX3 GRB2 GRN GSR GSS GSTO1 H1-2 H2AC20 H2BC18 H3-4 H4C4 H6PD HABP2 HEG1 HEXB HGFAC HLA-A HLA-C HLA-DRB1 HMCN1 HMCN2 HMGB1 HNRNPA1L3 HNRNPA2B1 HPR HPSE HPX HRG HROB HSP90B1 HSPA1B HSPA4 HSPA5 HSPB1 HSPG2 HYAL1 HYOU1 ICAM1 ICAM2 IDH1 IGF1 IGF2 IGF2R IGFALS IGFBP2 IGFBP3 IGFBP4 IGFBP5 IGFBP6 IGFBP7 IGLL5 IHH IL1R2 IL1RAP IL6R IL6ST INHBC IQGAP2 ITGA2 ITGA5 ITGB1 ITIH1 ITIH2 ITIH3 ITIH4 ITIH6 ITLN1 ITM2B JCHAIN JUP KIT KLKB1 KNG1 KPRP L1CAM LALBA LAMA2 LAMA5 LAMB1 LAMB2 LAMC1 LAMP1 LAMP2 LBP LCAT LCN2 LCP1 LDHA LECT2 LGALS1 LGALS3 LGALS3BP LGALSL LILRA2 LILRA3 LMAN1 LMAN2 LOC102724971 LOXL3 LPA LRFN1 LRG1 LRP1 LRRC4B LTA4H LTBP1 LTF LUM LXN LYVE1 LYZ MADCAM1 MAN1A1 MAN2A1 MAN2A2 MANBA MARCO MASP1 MASP2 MBL2 MCAM MDH1 ME1 MEGF10 MEGF8 MET MFAP5 MGAT1 MGAT2 MINPP1 MMP2 MMP3 MMP9 MMRN2 MPO MPST MRC1 MRC2 MSLN MSMB MSN MSTN MYOC NAGLU NCAM1 NCAM2 NCOA3 NEFM NENF NEO1 NID1 NID2 NIPBL NKPD1 NOMO2 NOTCH1 NOTCH2 NOTCH3 NPC2 NRP1 NRP2 NUP155 OAF OGN OIT3 OLFM1 OLFM2 OLFM4 OLFML2A OLFML3 OPCML ORM2 P4HB PAM PAPLN PARD3 PARK7 PCDH1 PCDH12 PCMT1 PCOLCE PCSK6 PCSK9 PCYOX1 PDCD1LG2 PDIA3 PDIA4 PDLIM1 PEBP1 PEBP4 PEPD PF4 PGA4 PGAM1 PGD PGLYRP2 PGM1 PI16 PIGR PIP PIP4K2A PKHD1L1 PLA2G7 PLG PLS3 PLTP PLXDC1 PLXDC2 PLXNB1 PLXNB2 PM20D1 PON1 PON3 POSTN PPIA PPIB PPP3CB PRCP PRDX1 PRG2 PRG4 PRKCSH PRNP PROC PROCR PROS1 PROZ PRSS2 PRSS3 PSAP PSMA1 PSMA3 PSMA4 PSMB6 PSMB7 PTGDS PTPRB PTPRC PTPRF PTPRG PTPRJ PTPRS PTX3 PVR PYGL PZP QPCT QSOX1 RAB11A RAB14 RAC3 RARRES2 RASA4B RBP4 RECK REG1A RELN RNASE1 RNASE4 RNASET2 RNH1 RNPEP ROBO1 ROBO4 RPL24 RPS8 RSU1 RTN4RL2 S100A11 S100A12 S100A4 S100A6 S100A7 S100A8 S100A9 S100P SAA1 SAA2 SAA4 SBSN SDK2 SELENOP SELL SELP SEMA3F SEMA4B SEMA4D SEMA7A SERF2 SERPINA10 SERPINA11 SERPINA3 SERPINA4 SERPINA5 SERPINA6 SERPINA7 SERPINB1 SERPINB3 SERPINC1 SERPIND1 SERPINE1 SERPINF1 SERPINF2 SERPING1 SFTPB SH3BGRL SH3BGRL3 SHBG SHH SIGLEC5 SIRPA SIRPB1 SLC2A3 SLC38A10 SLC3A2 SLIT1 SMPDL3A SNED1 SOD2 SOD3 SPARC SPARCL1 SPINK5 SPINT1 SPON1 SPP2 SSC5D ST6GAL1 ST6GALNAC1 STAB1 STC2 STOM SUN3 SVEP1 TAGLN TALDO1 TEK TFPI TFRC TGFB1 TGFBI THBS3 THBS4 TIE1 TIMP1 TIMP2 TKT TMCO1 TMEM132C TNC TNN TNXB TPM3 TREH TREML1 TRHDE TTR TUBB2A TXN TXNDC5 UBE2V1 UGP2 UMOD VASN VCAM1 VCP VIM VNN1 VSIG4 VTN VWA1 VWF WDR1 YWHAB YWHAE YWHAG YWHAH ZNF648

Column: 12014_2025_9537_MOESM7_ESM.xlsx-Sheet_1-ensembl_gene_id
Genes (632): A1BG ABI3BP ACE ACTG2 ACTR3 ACY1 ADA2 ADAMTSL2 ADAMTSL4 ADGRF5 ADGRG6 ADGRL4 ADH1B ADH4 ADIPOQ AFM AGA AGRN AGT AHSG ALCAM ALDH1A1 ALDOB AMBP AMY2A ANG ANGPT1 ANGPTL3 ANPEP ANTXR1 ANXA1 ANXA7 AOC3 APCS APMAP APOA2 APOA4 APOA5 APOB APOC1 APOC2 APOC3 APOC4 APOD APOE APOF APOH APOL1 APOL2 APOM APP ARG1 ARHGDIB ARPC2 ART3 ART4 ASGR2 ATRN AXL AZGP1 B3GNT2 B4GALT1 BCAM BCHE BIN2 BLMH BMP1 BNC2 BST1 BTD C1QA C1QC C1QTNF3 C1S C1orf56 C3 C4B C4BPA C4BPB C5 C6 C7 C8A C8B C8G C9 CA3 CA4 CA6 CACNA2D1 CALR CALU CAMP CANT1 CAP1 CASP14 CBLN4 CC2D2B CCDC88A CCN2 CD109 CD14 CD163 CD248 CD44 CD47 CD55 CD59 CD5L CD84 CD9 CD93 CD99 CDH1 CDH13 CDH2 CDH23 CDH5 CDH6 CDHR5 CEMIP CES2 CETP CFH CFHR1 CFHR3 CFHR4 CFI CFP CHAD CHGA CHI3L1 CHIT1 CHL1 CHRDL2 CILP2 CKM CLEC3B CLSTN1 CLU CNDP1 CNTFR CNTN1 CNTN3 CNTN4 COL12A1 COL15A1 COL18A1 COL1A1 COL1A2 COL5A1 COL6A1 COL6A2 COL6A3 COL6A6 COLEC10 COLEC11 COMP CORO1A CORO1C COTL1 CP CPA1 CPB1 CPB2 CPD CPM CPN1 CPN2 CPQ CR2 CRELD1 CRISP3 CRP CRTAC1 CSF1R CSPG4 CST3 CST6 CTBS CTSA CTSC CTSD CTSF CTSS CTSZ CYCS DAG1 DBH DCD DKK3 DPEP2 DPP4 DSC1 DSC2 DSC3 DSG1 DSG2 DSP ECM1 EEF1G EFEMP1 EFNA1 EGFR EHD4 ENDOD1 ENG ENO1 ENPEP ENPP2 ERAP1 ERAP2 ERP44 EXT1 EXT2 EZR F10 F11 F11R F12 F2 F5 F7 F8 F9 FABP1 FABP4 FABP5 FAH FAM3C FAP FAT3 FBLN1 FBLN2 FBN1 FCGR3A FCN1 FCN2 FCN3 FCRL5 FETUB FGFR1 FGFR4 FLNC FLT4 FN1 FOLR2 FSTL1 FTL FUCA1 FUCA2 GALNT2 GALNT3 GANAB GBA1 GC GGCT GGH GKN1 GLG1 GLIPR2 GLOD4 GM2A GNB4 GNPTG GOLM1 GOT1 GP1BA GP1BB GP5 GPD1 GPI GPLD1 GPNMB GPX3 GRB2 GRN GSR GSS GSTO1 H1-2 H2AC20 H2BC18 H4C4 H6PD HABP2 HEG1 HEXB HGFAC HLA-A HLA-C HLA-DRB1 HMCN1 HMCN2 HMGB1 HNRNPA1L3 HNRNPA2B1 HPR HPSE HPX HRG HROB HSP90B1 HSPA4 HSPA5 HSPB1 HSPG2 HYAL1 ICAM1 ICAM2 IDH1 IGF1 IGF2 IGF2R IGFALS IGFBP2 IGFBP3 IGFBP4 IGFBP5 IGFBP6 IGFBP7 IGLL5 IHH IL1R2 IL1RAP IL6R IL6ST INHBC IQGAP2 ITGA2 ITGA5 ITGB1 ITIH1 ITIH2 ITIH3 ITIH4 ITIH6 ITLN1 ITM2B JCHAIN JUP KIT KLKB1 KNG1 KPRP L1CAM LALBA LAMA2 LAMA5 LAMB1 LAMB2 LAMC1 LAMP1 LAMP2 LBP LCAT LCN2 LCP1 LECT2 LGALS1 LGALS3 LGALS3BP LGALSL LMAN1 LMAN2 LOXL3 LPA LRG1 LRP1 LRRC4B LTA4H LTBP1 LTF LUM LXN LYVE1 LYZ MADCAM1 MAN1A1 MAN2A1 MAN2A2 MANBA MARCO MASP2 MBL2 MCAM MDH1 ME1 MEGF10 MEGF8 MET MFAP5 MGAT1 MGAT2 MINPP1 MMP2 MMP3 MMP9 MMRN2 MPO MPST MRC1 MRC2 MSLN MSMB MSN MSTN MYOC NAGLU NCAM1 NCAM2 NCOA3 NEFM NENF NEO1 NID1 NID2 NIPBL NKPD1 NOTCH1 NOTCH2 NOTCH3 NPC2 NRP1 NRP2 NUP155 OAF OGN OIT3 OLFM1 OLFM2 OLFM4 OLFML2A OLFML3 OPCML ORM2 P4HB PAM PAPLN PARD3 PARK7 PCDH1 PCDH12 PCMT1 PCOLCE PCSK6 PCSK9 PCYOX1 PDCD1LG2 PDIA3 PDIA4 PDLIM1 PEBP1 PEBP4 PEPD PF4 PGA4 PGAM1 PGD PGLYRP2 PGM1 PI16 PIGR PIP PIP4K2A PKHD1L1 PLA2G7 PLG PLS3 PLTP PLXDC1 PLXDC2 PLXNB1 PLXNB2 PM20D1 PON1 PON3 POSTN PPIA PPIB PPP3CB PRCP PRDX1 PRG2 PRG4 PRKCSH PRNP PROC PROCR PROS1 PROZ PRSS3 PSAP PSMA1 PSMA3 PSMA4 PSMB6 PSMB7 PTGDS PTPRB PTPRF PTPRG PTPRJ PTPRS PTX3 PVR PYGL PZP QPCT QSOX1 RAB11A RAB14 RAC3 RARRES2 RASA4B RBP4 RECK REG1A RELN RNASE1 RNASE4 RNASET2 RNPEP ROBO1 ROBO4 RPL24 RPS8 RSU1 RTN4RL2 S100A11 S100A12 S100A4 S100A6 S100A7 S100A8 S100A9 S100P SAA2 SAA4 SBSN SDK2 SELENOP SELL SELP SEMA3F SEMA4B SEMA4D SERF2 SERPINA11 SERPINA3 SERPINA4 SERPINA5 SERPINA7 SERPINB1 SERPINB3 SERPINC1 SERPIND1 SERPINE1 SERPINF1 SERPING1 SFTPB SH3BGRL SH3BGRL3 SHBG SHH SIGLEC5 SIRPA SIRPB1 SLC2A3 SLC38A10 SLC3A2 SLIT1 SMPDL3A SNED1 SOD2 SOD3 SPARC SPARCL1 SPINK5 SPINT1 SPON1 SPP2 SSC5D ST6GAL1 ST6GALNAC1 STAB1 STC2 STOM SUN3 SVEP1 TAGLN TALDO1 TEK TFPI TFRC TGFB1 TGFBI THBS3 THBS4 TIE1 TIMP1 TIMP2 TKT TMCO1 TMEM132C TNC TNN TPM3 TREH TREML1 TRHDE TTR TUBB2A TXN TXNDC5 UBE2V1 UGP2 UMOD VASN VCAM1 VCP VIM VNN1 VSIG4 VTN VWA1 VWF WDR1 YWHAB YWHAG YWHAH ZNF648
